Source: Rummagene, which extracts columns of genes from supplementary tables. Genes are given as human symbols even where the study used another organism, and not in the table's order.

Genes (574): MTMR12 DSC2 DDB1 ENO2 SMARCA5 TCEA1 ATIC S100A6 PPM1G BPNT1 POLR1F MTA1 ANKRD28 UNK CHORDC1 WNK2 GPT2 SEMA5B SYNE2 ANP32A PRMT5 ABHD14B THOC3 INPPL1 ARFGAP2 TJP2 ANK3 ACOT13 ETV3 GPKOW ZNF622 MED10 ANLN OTUD6B MAD2L1 DDT MED12 TXN CIP2A OGFOD2 YLPM1 HMGN3 NUP88 BCL2L1 AKAP8L ZHX3 DNAAF5 CRIP2 MCRIP1 UBE2E2 PTER WRNIP1 AKAP8 P4HTM S100A13 POLR3E KLC4 NOM1 TKFC PHGDH IDH1 LXN FARSB NUP214 THRAP3 TAF15 LAGE3 IDI1 OSGEP BPTF UBE2L3 PPIH SUDS3 FILIP1 HTATSF1 AHCYL1 MCM2 GTF3C1 ESRP1 C6orf132 GTF2I TPX2 CDK16 PCNT ABCF3 TRIM28 TGFB2 PKP3 MYO5B GTF3C4 RASAL1 ST14 RPRD1B MAP7 KIAA1143 RNMT IRF2BP2 UBE2D3 TIMM13 YTHDF2 GPATCH8 FOLR1 GRB7 EPM2AIP1 GART MCM7 NUDT5 FAM76B LRBA TOP2A UCHL3 ISOC2 PALM3 PLEKHA6 ZRANB2 HOOK2 TRMT1 HADH FHIT PFKP LRATD2 SMC1A KCNH5 PDIA5 MBD3 PPTC7 KDM3B PRKCI CHERP DDTL ZMYM4 RAD50 LIG1 GFAP LSM6 TSPYL5 S100A14 CFAP298 PIP4K2C STMN1 MFGE8 UBR5 NIPBL COX17 SCRIB PCNA TNPO2 ZFTRAF1 ECHDC3 CZIB HIBCH HDGFL2 PRDX6 RBM12B ADO PUS1 CCAR1 HIKESHI EPB41L1 ZNF185 CGN GNL1 METTL14 C8orf33 KDM3A HSBP1 POLR3B ARHGAP29 DDX47 VPS37B LAS1L CBS NTAQ1 PTMA KHK DDA1 NUP62 GAPDH KCTD18 SARNP MEGF6 NUDT14 GSS PM20D2 ZNG1A PSMB7 DTYMK HMGN1 CMPK1 AAMP AQP5 MORF4L2 DUSP12 MFHAS1 DIAPH1 RSBN1 RFC3 SART3 DHX36 TPMT ZBTB43 CBR1 METTL3 CCDC124 ARPC1A TIMCC KCTD1 LIMD1 EEFSEC ITPA TP53 CDKN2A RBP5 EIF4E DAP SPC24 PAF1 PTGR2 SUMO1 TIMM8A SORT1 CCDC117 RPL37 MCM3 EPPK1 USP28 GMDS DCAF1 UBE2H PTGR1 NHSL3 WDR18 SSB MSL1 AK2 TGM2 PGK1 NUCLEOLIN HSPA4L HLTF CHMP4C PSMG1 RAVER1 CASP8 GSTT1 MBIP YTHDF3 PPA2 SNU13 FAM91A1 RANGAP1 NGDN EIF4H EGLN1 NUMA1 FNBP1L CELSR1 SOX17 GRIPAP1 DDX50 DIS3L2 PTPN11 CHCHD7 TP53RK HNRNPK NUP107 KPNA4 TUFT1 TBL1XR1 CSF1 CCDC6 SEPHS1 S100A2 IRF2BP1 EDF1 RBM39 PHACTR4 POLR1B MMUT CCNDBP1 ARL8B NSUN2 HPRT1 ENO1 TPR IWS1 BRD7 MDN1 SET FEN1 HSP90AA1 SSNA1 ADPRS SCRN1 NUP133 CCNE1 NOP58 SUMO2 SDR39U1 EIF2B1 ATOX1 WDR70 NFX1 LRRC20 SOD1 LEO1 BBX POP4 MCM6 DAAM1 ANXA3 SAP30BP KRI1 HSP90AB1 CCDC9B GATAD2B GRHPR GTF3C2 QTRT1 EVPL HSPA1A RFC5 RRS1 NPR1 TLK1 SRGAP3 ASNS HK2 LIG3 DDX54 BICD1 ATG4B LARP7 TBCC FBXW8 LEMD3 CIRBP ALDOA PAICS UBA1 UMPS ELOA MRE11 PSMB6 HINT1 AACS BCL10 ZHX2 ENSA TMLHE TRIM2 CLIC5 UBXN7 NUCKS1 PGM2L1 C12orf43 CYCS AHSA1 SIRT5 TAF4 MRPS18A PAK1 PLCD3 BYSL LAMA3 ZNF638 TCEAL3 NRBP2 ANP32E NUP153 MBNL1 EIF4G1 XPO5 DNAJB1 CNBP UBE2I GFM1 PNPO RUVBL2 PAPSS1 UBQLN4 GUK1 POLR1A WDR77 RUVBL1 SERBP1 MT1G ENGASE ACTL6A DSG2 SFN GCN1 OGT KIAA1217 LDHB SPOCK2 MGA STON2 CRB3 NUP205 CD9 MAGEA4 C8orf82 CDH1 NOL8 AASDHPPT ACTR1B PAFAH1B2 C17orf75 RBBP6 GPRC5B PSME3IP1 RPS6KA5 NUFIP2 DNAJB2 TPD52 SCLY TES ADK TNFAIP2 SPTBN2 CDYL RBM33 ANP32B CDH6 TOMM34 RNF169 CDH2 MAGEA8 TNS3 UTP14A POLD1 NRCAM THYN1 NCOA2 PKN2 POLR2H GMPS ABHD11 HIP1R CARMIL1 LAMC2 RTKN FIS1 CIT ZMYND8 IGHMBP2 S100A1 FKBP3 PIN4 SUMO3 PPP4R2 SCRN2 BRD4 PQBP1 WBP11 NUDCD2 FKBP4 MIF TMOD1 HSPB1 LDHA AHNAK2 MLPH UBE2F NOL9 PIK3CA NUDT4 PLEKHA7 TCEAL4 PSAT1 KHDRBS3 LRMDA LSM4 MEPCE ATXN10 ATN1 PCF11 TSTD1 PCBP1 EIF4B TMSB10 TRIM47 TXNDC17 ENOPH1 ELOC PYM1 ACY1 MCM4 LYPLA1 EHMT1 PUS3 PKP2 PPA1 CRY1 VPS13A OLA1 ZSCAN18 USP5 LLGL2 ERCC5 THAP12 DBI KDM4B ALDH5A1 UBE2Z OTUD4 BANF1 LCMT1 NDRG1 NIF3L1 LAMB3 RAN BMPR2 RBKS HMGN5 POLD3 NPC2 CFDP1 PPIL4 RRAS2 ZNF384 SERPINB5 CDKN2AIP ERCC4 ACAD9 TATDN1 TRIM29 ENO3 PPL TRMT5 LAMB2 EPS8L1 SLC34A2 GMPR YWHAZ URB2 PYGO2 LAMA5 AFDN NIBAN2 APEX1 DCUN1D1 MUC5B TRIR PLS1 YAP1 POP1 TBCA OBSL1 MCM5 PELP1 YTHDC1 GPD1L NOL6 PHF3 PPME1 ANKRD6 NCK1 THUMPD1 BCAM PYCR3 DYNLL2 FAM120C PPID XPO1 ATXN2L DTD1 PHF2 PEA15 CTTN TPI1 NEDD8 BDH2
Column: 41598_2017_8502_MOESM8_ESM.xlsx-Supplementary_Table_8-Supplementary_Table_8_Differentially_expressed_p_0_05_and_fold_change_1_5_miRNAs_and_their_target_genes_in_the_NC-D_group
Caption: miRNAs, 101 are significantly differentially expressed between the OV and OM samples (Supplementary Table **8**)  Supplementary Table 8

Genes (552): PRDX6 XPO1 CBS GPT2 IDH1 CIT PLEKHA6 RBM12B POLR2H BANF1 LIMD1 EEFSEC CLIC5 ANP32B LLGL2 PNPO EPB41L1 CASP8 HMGN1 NRCAM HK2 DDX47 C17orf75 PPA2 ABHD11 TAF4 NCK1 GMPS ZNG1A ENO2 SCLY PCNT ANK3 DYNLL2 ZRANB2 TNFAIP2 FAM91A1 OLA1 ACTL6A RUVBL2 NOM1 IDI1 BRD4 ENO1 HTATSF1 TP53RK PTGR1 STON2 GPKOW OTUD6B CCDC117 PKN2 MCM3 CDK16 POLD3 RFC5 RUVBL1 LAMB3 ANKRD6 ANXA3 UBE2H EIF4E MRPS18A TSTD1 BICD1 PCBP1 UBXN7 UMPS MIF BBX METTL14 PIP4K2C PPME1 NHSL3 ECHDC3 PAF1 WDR18 SCRN1 MEGF6 FILIP1 ANKRD28 LSM6 ARFGAP2 HOOK2 LDHA DDX50 WRNIP1 GTF2I NGDN PHF2 TPI1 POLD1 EPPK1 ACTR1B DNAJB2 KCTD18 MCM4 ATN1 NIBAN2 ADO OBSL1 YTHDF3 CFAP298 BPNT1 ITPA LYPLA1 UTP14A FIS1 BCL2L1 CHMP4C DDT GFM1 TRMT5 RASAL1 DSC2 DHX36 OGT HSPA1A SART3 SOX17 UBE2L3 RBKS SEMA5B CCNE1 ENOPH1 C12orf43 IRF2BP1 ELOC PLCD3 ADK NPR1 PKP2 PGM2L1 CSF1 CBR1 SCRIB KHDRBS3 NUCLEOLIN MORF4L2 NUMA1 ALDOA TLK1 TAF15 AHCYL1 TSPYL5 POLR1A RBBP6 UBE2D3 NUFIP2 CRIP2 PYCR3 DNAJB1 UBQLN4 HSPA4L CD9 LXN LEMD3 PSME3IP1 NOL9 BMPR2 RFC3 AAMP LIG3 LRRC20 TKFC LDHB MTMR12 TRIM29 ADPRS GPD1L PPIH MFHAS1 ERCC5 DDTL CARMIL1 S100A1 CMPK1 CCNDBP1 THAP12 HSBP1 GRIPAP1 PKP3 S100A13 S100A6 RANGAP1 TCEAL3 PAICS PHACTR4 ZNF638 TMOD1 SOD1 DAP CDKN2AIP SLC34A2 FKBP4 HSP90AA1 NRBP2 CFDP1 NPC2 KPNA4 ENGASE YWHAZ PDIA5 THRAP3 SYNE2 ZMYM4 PYM1 LAS1L CCDC6 ZMYND8 UBA1 UCHL3 USP5 KCNH5 ATXN10 FEN1 NUP133 YTHDC1 MCM5 SFN EDF1 MRE11 SPTBN2 OGFOD2 TRIM28 KLC4 AASDHPPT LEO1 PPL MSL1 NUDCD2 MED12 ATG4B ZBTB43 YTHDF2 GART DCUN1D1 NUP153 ESRP1 TPX2 SARNP TIMM8A METTL3 MED10 YLPM1 MYO5B PTER ABHD14B VPS37B PYGO2 IWS1 MAP7 BCAM SDR39U1 RBM39 RAN ARHGAP29 VPS13A FKBP3 NUP88 COX17 TCEAL4 MBNL1 NUP107 BCL10 LAMB2 P4HTM WDR70 HIP1R LAMC2 UNK CTTN UBE2Z EPS8L1 UBE2E2 MFGE8 POP4 ABCF3 EHMT1 POLR1F CCDC9B TMSB10 RNF169 GATAD2B NUCKS1 EGLN1 ACAD9 WDR77 MGA ATXN2L PIK3CA WBP11 PQBP1 GSS CHERP DTD1 ARL8B WNK2 CDH6 TGM2 OTUD4 TIMCC THUMPD1 C8orf82 PLS1 PFKP HINT1 POP1 ENSA EIF2B1 SUMO1 RPRD1B MBD3 PCF11 GTF3C4 MCM2 SUMO2 CIP2A KDM4B RBM33 DDX54 MUC5B ATOX1 BDH2 PSAT1 KDM3A EVPL LRMDA MDN1 IRF2BP2 TIMM13 MTA1 LSM4 FNBP1L DIS3L2 GPRC5B CYCS CDKN2A SCRN2 KIAA1217 QTRT1 FAM120C ZHX2 GTF3C1 EIF4B TPR PPIL4 TOP2A DBI SPOCK2 GCN1 CZIB RTKN INPPL1 FBXW8 ERCC4 ZNF384 ARPC1A HSPB1 RAD50 FARSB ZFTRAF1 LRBA PRKCI GMPR MLPH UBE2F TPMT NFX1 ZNF622 DSG2 NUDT4 SERBP1 POLR1B C6orf132 ISOC2 GMDS XPO5 SSNA1 PPM1G PIN4 PHF3 HADH KHK LAGE3 ANP32E HMGN3 CHORDC1 HIBCH TMLHE NSUN2 ST14 ETV3 CRY1 NDRG1 SRGAP3 NOL8 SUMO3 FHIT FAM76B CRB3 SSB TOMM34 RBP5 TATDN1 AACS MEPCE RPL37 HLTF ELOA NTAQ1 ACY1 PPID GNL1 SUDS3 TXN TES PGK1 PCNA PSMG1 PTGR2 SMARCA5 DAAM1 SERPINB5 RAVER1 SAP30BP RSBN1 TRIM2 CHCHD7 LCMT1 THOC3 ZNF185 PEA15 DUSP12 ANP32A URB2 CDH2 PRMT5 PSMB6 S100A14 TGFB2 LIG1 CNBP MCM6 AFDN ANLN HDGFL2 KDM3B TBCC LRATD2 ZHX3 DIAPH1 DDA1 TNPO2 GFAP IGHMBP2 PAPSS1 RRS1 HPRT1 TRIM47 CGN TUFT1 SNU13 NIF3L1 AK2 MMUT KRI1 LAMA3 CIRBP AHNAK2 TNS3 PPTC7 LAMA5 TXNDC17 POLR3B TPD52 MAGEA4 THYN1 ZSCAN18 PM20D2 PPP4R2 PAFAH1B2 SPC24 POLR3E PTPN11 GRB7 NEDD8 NCOA2 MBIP TP53 DDB1 EIF4H HSP90AB1 TCEA1 CELSR1 NUP62 EIF4G1 ALDH5A1 MAD2L1 GTF3C2 GPATCH8 TBCA STMN1 LARP7 ACOT13 S100A2 AKAP8L SMC1A KIAA1143 SIRT5 TJP2 USP28 YAP1 NUP214 PALM3 EPM2AIP1 OSGEP PSMB7 AKAP8 SET RPS6KA5 GAPDH BPTF CDYL NOL6 NUP205 SEPHS1 PLEKHA7 HNRNPK CCDC124 DCAF1 RNMT PTMA PAK1 MCRIP1 SORT1 HIKESHI PPA1 TBL1XR1 MAGEA8 NOP58 UBE2I CDH1 KCTD1 RRAS2 UBR5 C8orf33 DNAAF5 NIPBL HMGN5 CCAR1 PHGDH
Column: 41598_2017_8502_MOESM11_ESM.xlsx-Supplementary_Table_11-Unnamed_2; 41598_2017_8502_MOESM9_ESM.xlsx-Supplementary_Table_9-Supplementary_Table_9_Up-regulated_p_0_05_and_fc_1_5_miRNAs_in_the_OM_sample_and_their_target_genes_in_the_NC-D_group_fc_1_5
Caption: is comprised of 622 genes, 592 of which are predicted to be targeted by **11**  Supplementary Table 11

Genes (49): KLK6 CRYAB AKAP1 SACK1H SORD CRABP2 GLO1 ITGB4 PFN2 PEG10 ASS1 BBOX1 CAPS PTGES3 PCBD1 CWC15 SLPI SH2D4A CTSB CLU HDDC3 BKGD SQSTM1 EIF2A RARRES1 TUFM LSM7 RBP1 PRDX5 PEBP1 BAIAP2 ARL6IP4 XTBD1 NPM1 CACYBP LAD1 MSI2 PDCD10 PPP1R14A CDC42EP4 DCTPP1 DDAH2 NBN UBL5 LACTB2 DPY30 IAH1 HEXIM1 NAXE
Column: 41598_2017_8502_MOESM10_ESM.xlsx-Supplementary_Table_10-Unnamed_2
Caption: is comprised of 622 genes, 592 of which are predicted to be targeted by 1**10**  Supplementary Table 10

Genes (591): PYM1 TIMM13 SUMO2 ACAD9 MCM4 MBNL1 ZSCAN18 ECHDC3 TMSB10 EIF4E HK2 PPME1 GAPDHS MLPH GAPDH PSMB7 CCNDBP1 MAP7 PM20D2 PNPO MSLN LIG1 WDR77 PAPSS1 BICD1 ZHX3 HINT1 FAM120C TRIM47 NUDT5 SDR39U1 THUMPD1 IRF2BP2 KHK LRBA OLA1 DAP RNF169 IDI1 SART3 CD9 CLIC5 STON2 EIF4B DDX50 ARHGAP29 PLCD3 RAN MED10 TGM2 SFN MCM5 DBI FKBP3 ZNG1A HPRT1 HIBCH RPL37 UBE2H LXN OGFOD2 MTA1 CGN LAGE3 PTMA GRIPAP1 HLTF WRNIP1 SSNA1 KLC4 HTATSF1 YAP1 BPTF ACOT13 RBM33 ISOC2 NUP205 HSP90AB1 LDHB GRHPR ABCF3 EDF1 DNAJB2 TGFB2 NTAQ1 DCAF1 RRS1 GSTP1 GSTT1 HIP1R TRMT5 RBM39 SCLY DTD1 NRBP2 YWHAZ PUS1 SYNE2 PTGR1 XPO1 NUFIP2 NCOA2 MTMR12 RPS6KA5 AAMP HSP90AA1 FARSB PLS1 TUFT1 METTL3 UBR5 CDH6 POLD3 TXNDC17 BCL10 GMDS PIN4 CIP2A THRAP3 PPM1G ABHD11 ABHD14B CDH2 TATDN1 RPRD1B CBS LEO1 MDN1 LLGL2 HNRNPK IGHMBP2 OSGEP TOMM34 WNK2 TPI1 CIRBP PKP2 NFX1 PKN2 POLR1A LAMA3 CHORDC1 TP53 MCM6 LAMB2 MCM7 NIBAN2 ZNF384 DDX54 GATAD2B TMOD1 RANGAP1 S100A13 CDKN2AIP LEMD3 RAD50 CASP8 TCEAL3 TIMCC MMUT OTUD4 POLD1 TPR OTUD6B ACTL6A SUDS3 ZHX2 UBE2F FBXW8 TSPYL5 TBCA POLR1B MORF4L2 CRY1 DNAAF5 PHF2 GCN1 MBIP RUVBL1 EIF4G1 AKAP8L NUCLEOLIN MFHAS1 GUK1 TCEAL4 PSMG1 NUP62 PKP3 PAF1 PAK1 SMARCA5 NIPBL KCNH5 TSTD1 IWS1 S100A1 NPR1 LAMC2 UBA1 NUP133 PFKP FIS1 ANKRD6 TRIM29 PTGR2 FAM91A1 DCUN1D1 NOC4L VPS13A HIKESHI PRDX6 TIMM8A CRB3 MEGF6 DTYMK SRGAP3 PHF3 C6orf132 PPA2 SURF2 EGLN1 SLC34A2 USP5 NCK1 HMGN1 DIS3L2 UCHL3 EIF4H SOX17 SPTBN2 SLURP1 ANLN PPTC7 TNS3 TCEA1 CARMIL1 LRRC20 ANP32A TRIR NUP153 AKAP8 PSME3IP1 SARNP AHCYL1 ZMYND8 GTF3C2 ANKRD28 RASAL1 BANF1 PPIL4 WDR70 THYN1 SERBP1 EPM2AIP1 NGDN TRIM28 AQP5 DHX36 GTF3C1 POLR2H CTTN MRE11 MAD2L1 EHMT1 ADK SERPINB5 SUMO3 OBSL1 PGK1 PPA1 UBXN7 MUC5B PTER GPT2 GNL1 S100A2 DDX47 PLEKHA6 SOD1 CDYL UBE2D3 HSPB1 ACY1 TKFC ENO1 SEMA5B NSUN2 NUDT4 RUVBL2 PELP1 IDH1 CDH1 UBE2I BCL2L1 KDM3A RBP5 LRMDA UNK DDTL PUS3 GPRC5B LIG3 TLK1 CRIP2 CIZ1 PAICS ATXN10 CMPK1 C17orf75 LAS1L LSM4 SNU13 GMPR TXN KHDRBS3 PTPN11 ATXN2L MAGEA4 HMGN3 TMLHE LARP7 ANK3 AHNAK2 ALDOA WDR18 NEDD8 RTKN HADH ATIC ARPC1A BPNT1 CCDC117 LAMA5 LYPLA1 PPIH PNKP GPATCH8 NOP58 RSBN1 GSS BCAM CDK16 EPPK1 DSC2 ZNF185 ANP32E POLR1F STMN1 URB2 CHMP4C HDGFL2 KCTD1 TPD52 MIF GRB7 YTHDF3 KCTD18 C8orf82 S100A14 KIAA1143 ASNS ZMYM4 SMC1A TRMT1 UBE2M S100A6 THAP12 CYCS GTF2I PPL HMGN5 C8orf33 THOC3 NECTIN3 SET XPO5 DDB1 MCRIP1 RBBP6 HSPA1A NPC2 SUMO1 GTF3C4 TP53RK APEX1 POP4 MACROD1 CCDC6 PCNT MSL1 PCNA PAFAH1B2 LCMT1 AHSA1 ATOX1 MFGE8 PHACTR4 PPID UBE2Z SPOCK2 CFDP1 FAM76B METTL14 PSAT1 KDM3B FHIT FABP6 NUP88 ADO UTP14A AFDN FKBP4 CCDC124 SEPHS1 NOM1 MAGEA8 SIRT5 NDRG1 SSB YTHDC1 POP1 C12orf43 MT1G CZIB LDHA NUP214 LAMB3 COX17 NUCKS1 ZRANB2 PPP4R2 ERCC5 DDT VPS37B RRAS2 ENO3 ETV3 UMPS CELSR1 ESRP1 BRD7 CIT PYCR3 ADPRS GPT CCNE1 PCBP1 CHERP MCM3 TBCC TJP2 ENSA UBQLN4 ANXA3 EEFSEC BBX MEPCE FILIP1 DYNLL2 MGA PRMT5 PYGO2 PALM3 MYO5B ATG4B GMPS ERCC4 IRF2BP1 NOL8 RNMT ARFGAP2 QTRT1 ANP32B BMPR2 RFC5 HSPA4L MRPS18A ITPA PIP4K2C USP28 OGT UBE2E2 NOL6 AK2 PLEKHA7 INPPL1 TAF15 ALDH5A1 KDM4B SCRN2 SPC24 LSM6 BRD4 CBR1 TES YTHDF2 CDKN2A ACTR1B SORT1 CFAP298 ST14 PIK3CA RBM12B NRCAM PMVK PGM2L1 ZNF638 POLR3B NHSL3 DUSP12 DSG2 GPKOW TRIM2 RAVER1 KIAA1217 PHGDH ELOC FEN1 SCRN1 ZFTRAF1 CHMP2A RBKS GART ELOA NUMA1 CUL7 KRI1 KPNA4 TOP2A ATN1 NUP107 GFM1 ENOPH1 MCM2 DIAPH1 FAHD2B PSMB6 BYSL NIF3L1 CCDC9B EIF2B1 TNFAIP2 CNBP PRKCI HOOK2 DAAM1 SAP30BP LRATD2 NOL9 EPS8L1 TNPO2 ARL8B PEA15 TPMT PDIA5 UBE2L3 FNBP1L TAF4 WBP11 EPB41L1 ZNF622 EVPL CSF1 DNAJB1 PQBP1 TBL1XR1 RFC3 AASDHPPT AACS GFAP MBD3 MED12 SCRIB DDA1 CCAR1 TPX2 BDH2 PCF11 ENO2 POLR3E ZBTB43 FOLR1 YLPM1 P4HTM NUDT14 HSBP1 GPD1L CHCHD7 ENGASE NUDCD2 LIMD1
Column: 41598_2017_8502_MOESM7_ESM.xlsx-Supplementary_Table_7-Supplementary_Table_7_miRNAs_and_their_target_genes_in_the_NC-D_group_fold_change_1_5
Caption: genes, 592 of which are predicted to be targeted by 1100 miRNAs (Supplementary Table **7**)  Supplementary Table 7

Paper: PMC5557889
